Source: Rummagene, which extracts columns of genes from supplementary tables. Genes are given as human symbols even where the study used another organism, and not in the table's order.

Genes (233): AAMDC, ADAMTS1, ADAMTS5, ADK, AHNAK, AHSG, ALDH1L2, ALDH2, AMBP, AMIGO2, ANKRD33B, APOBEC1, APOLD1, APP, AQP1, ASPG, ATP10D, ATP1B1, ATP6AP1, ATP7B, B2M, B3GNT7, BCL2L14, BIRC2, BMP4, BTBD6, C1R, C1S, C8B, CA4, CCDC50, CCDC80, CCL20, CCNG2, CCNI, CD2AP, CD59, CDC25A, CEMIP, CFH, CHRNA4, CMBL, CMPK2, CNOT9, CNTNAP2, COL20A1, COL21A1, COL3A1, COL4A5, COL8A1, CPLX1, CTBP1, CTSS, CX3CL1, CYGB, DEPTOR, DIO2, DLGAP1, DLK1, DNAJB9, DNAJC13, DPP7, DUSP1, DUSP16, DUSP5, DYNAP, EDA, EGLN3, EHD3, EMCN, ENHO, ENPP1, ENPP2, ENTPD1, ESD, ETS2, ETV7, EXOC3L4, F10, F3, FAM124B, FAM167A, FBLN1, FBXO44, FGFBP1, FMO3, GALNT17, GATA4, GATM, GDPD5, GGACT, GGT5, GHR, GLDN, GLIPR1, GPLD1, GPR137B, GPX4, HAS2, HEBP1, HELZ2, HHAT, HPD, HPGDS, HS3ST1, HSD17B2, HTR7, IFFO2, IFIH1, IGFBP4, IL12B, IL13RA1, IL6, INHBA, IP6K2, IRF1, ITGB6, ITIH2, ITIH3, ITM2C, JAK1, KCNMA1, KLF5, KLHL2, LAMA4, LAPTM4A, LINGO1, LNPEP, LPAR6, LRATD2, MARCO, MAT1A, MEGF11, METTL24, MFAP5, MGLL, MGP, MLLT11, MME, MMRN1, MRS2, MSMO1, MTHFD1L, NAMPT, NEFM, NET1, NEUROD1, NFKBIZ, NLRC5, NMRK2, NOS2, NRSN1, OLFM1, OLFML2A, OSGIN1, OSMR, OTUD4, P2RX2, PDE1C, PLA2G12B, PLAU, PLBD1, PLEKHG4, PLIN2, PMAIP1, PODXL, POLG, PPIF, PRDX1, PRPS2, PRSS23, PRXL2A, PSPH, PTGER4, PTPN13, RASD1, RELN, RIGI, RILPL2, RPL22L1, RSAD2, RTEL1, S1PR1, SCG2, SELENOS, SEMA3C, SERINC5, SERPINB5, SERPINE2, SH3BGRL2, SH3RF3, SLC26A3, SLC2A9, SLC6A14, SLC6A4, SLC71A2, SMOX, SOCS1, SOX18, SPOP, SQLE, SQSTM1, STARD5, STARD6, STAT1, STC1, STC2, SULF2, TEK, TENT5A, TF, TGFB2, TGM4, THEMIS2, THSD1, TLL2, TM4SF18, TMPRSS4, TNFAIP2, TNFAIP3, TNFRSF9, TNIP3, TRIM47, TSPAN13, TTC3, TXNRD1, UMODL1, URM1, USP53, VCAM1, VPS13C, VWF, ZFP36L1
Column: mmc4.xls-Sheet1-Unnamed_12

Paper: PMC13570353
